Paper: PMC8766451
Source: Rummagene, which extracts columns of genes from supplementary tables. Genes are given as human symbols even where the study used another organism, and not in the table's order.

Column: 41598_2021_Article_4755.nxml--Gene
Caption: Expression of genes ChREBP, CPT1A, CPT2, FASN, FOXO1, LXRA, LXRB, PGC1A, PNPLA**3**  Primers used for real time-quantitative PCR organized by function: reference, fatty acid (FA)-mediated, and transcription factor (TFs) genesReferences18SRGAPDHRPL32RPS9FA-mediatedCPT1ACPT2FASNPNPLA3UCP2TFsChREBPFOXO1LXRALXRBPGC1APPARASIRT1SIRT3SREBP1c
Genes (15): CPT1A CPT2 FASN FOXO1 GAPDH NR1H2 NR1H3 PNPLA3 PPARA PPARGC1A RPL32 RPS9 SIRT1 SIRT3 UCP2
